Paper: PMC10340159
Source: Rummagene, which extracts columns of genes from supplementary tables. Genes are given as human symbols even where the study used another organism, and not in the table's order.

Column: cancers-15-03379.pdf-0-Target
Genes (5): DAB2IP, ANKRD1, YAP1, CCN2, CCN1
